Paper: PMC5573664
Gene lists read by software from the paper's tables and supplementary files (Rummagene). Names were converted to human gene symbols, whatever the organism studied; row order is not kept.

Column: v1.xml-Table_1-Amplicon
Genes (10): COL1A1 API5 SOX9 IGF2 ACAN B2M SMAD4 RAN TGFB3 COMP
